Paper: PMC9637359
Gene lists read by software from the paper's tables and supplementary files (Rummagene). Names were converted to human gene symbols, whatever the organism studied; row order is not kept.

Column: pgpm-15-919.nxml--Gene
Caption: ABCC2; rs1801131 and rs1801133 in MTHFR, for genotyping by real-time PCR. As shown in **Table 1**  Genotype of the Targeted SNPsSLCO1B1rs11045879SLC19A1ABCB1rs2032582rs1128503ABCC2MTHFRrs1801131
Genes (5): ABCB1 ABCC2 MTHFR SLC19A1 SLCO1B1
